Paper: PMC8432961
Source: Rummagene, which extracts columns of genes from supplementary tables. Genes are given as human symbols even where the study used another organism, and not in the table's order.

Column: Table_1.doc-1-Supplementary_Table_2_409_genes_anazed_in_the_present_case
Caption: Click here for additional data file
Genes (42): CYP2C19, UBR5, NOTCH1, AKT3, DEK, BTK, CDKN2A, HIF1A, ATR, PLCG1, MAP3K7, CDC73, SSX1, ERCC4, PAX8, MUTYH, BCL11B, JAK1, EPHA7, FLT4, BIRC5, PIK3C2B, MET, GATA2, RAF1, XPO1, IGF1R, KIT, CRBN, TFE3, RHOH, MMP2, LTK, NCOA2, AMER1, TOP1, SBDS, NUP98, PRKAR1A, SMAD2, FGFR3, ING4

Column: Table_1.doc-1-Supplementary_Table_2_409_genes_anazed_in_the_present_case_1
Caption: Click here for additional data file
Genes (42): KEAP1, PRDM1, CD79B, ERCC3, AKT2, PHOX2B, FGFR2, ATM, CDK8, ITGB3, RET, DDR2, RAD50, PAX7, NLRP1, TNK2, EPHA3, COL1A1, XPC, BIRC3, MEN1, EZH2, NUP214, TET2, MAP2K4, NCOA1, MLLT10, SRC, FLT3, IDH2, PLAG1, SH2D1A, MUC1, TSHR, GATA1, IL7R, CYLD, SAMD9, HCAR1, TBX22, BCL11A, LTF

Column: Table_1.doc-1-Supplementary_Table_2_409_genes_anazed_in_the_present_case_2
Caption: Click here for additional data file
Genes (41): CDK6, CD79A, PPP2R1A, MDM4, BCL10, GUCY1A2, AKT1, MAP2K2, CTNNB1, EP400, PGAP3, REL, CMPK1, IDH1, XPA, PKHD1, SGK1, RUNX1T1, NKX2-1, EXT2, LRP1B, FGFR1, PTPRT, NBN, BIRC2, NUMA1, ATF1, TNFRSF14, KDR, TET1, PAX5, FLT1, TSC2, MTRR, TAL1, KMT2C, IL6ST, SOX2, ITGB2, ERCC2, G6PD

Column: Table_1.doc-1-Supplementary_Table_2_409_genes_anazed_in_the_present_case_3
Caption: Click here for additional data file
Genes (39): RUNX1, MTR, TSC1, RECQL4, CDK4, PAX3, SF3B1, EXT1, TCL1A, CTNNA1, ERCC1, PIM1, NTRK3, BCR, CKS1B, LPP, PTPRD, CILK1, MAP2K1, TNFAIP3, ASXL1, PER1, NIN, MYH9, GRM8, FZR1, SOX11, WT1, AKAP9, EP300, PPARG, IL21R, TAF1L, KDM6A, BAP1, ITGA9, CCNE1, FBXW7, MDM2

Column: Table_1.doc-1-Supplementary_Table_2_409_genes_anazed_in_the_present_case_4
Caption: Click here for additional data file
Genes (40): MCL1, HSP90AB1, MTOR, MYH11, ARNT, CIC, MAML2, NTRK1, PIK3R2, ERBB4, RB1, WRN, BCL9, ETV4, CCND2, IL2, EML4, TLX1, PARP1, ADGRA2, PTPN11, NFKB2, FOXP4, RRM1, SOCS1, ADGRL3, PDGFRB, POU5F1, CDK12, KDM5C, BRIP1, TAF1, TRRAP, FAS, CSMD3, ADGRB3, KMT2A, AFF3, SETD2, TCF7L2

Column: Table_1.doc-1-Supplementary_Table_2_409_genes_anazed_in_the_present_case_5
Caption: Click here for additional data file
Genes (40): BRD3, FOXP1, PTGS2, TLR4, NSD1, SEPTIN9, CCND1, BCL6, NFKB1, GNAS, RARA, PALB2, MSH6, MYD88, MALT1, HSP90AA1, CSF1R, PIK3R1, CDH5, POT1, ETV1, RPS6KA2, PDGFRA, CHEK2, NSD2, SMUG1, KAT6B, TCF7L1, TRIP11, AFF1, SYNE1, FANCG, AXL, EGFR, MBD1, ARID2, ERBB3, LIFR, DDIT3, IKZF1

Column: Table_1.doc-1-Unnamed_6
Caption: Click here for additional data file
Genes (40): FLI1, WAS, IKBKE, DST, PIK3CG, TRIM33, ERBB2, MARK4, ROS1, DDB2, ETS1, FOXO3, AURKC, NFE2L2, BRAF, MAGI1, HRAS, CBL, SMO, MSH2, SYK, CDH20, GNAQ, ARID1A, FANCF, SDHD, CHEK1, NRAS, PTEN, LCK, PMS2, CRTC1, RALGDS, PDGFB, ADAMTS20, BCL3, TCF3, MYCN, KAT6A, TIMP3

Column: Table_1.doc-1-Unnamed_7
Caption: Click here for additional data file
Genes (41): PIK3CD, AR, AURKB, EPHB6, MAGEA1, THBS1, ITGA10, TRIM24, DPYD, CEBPA, MARK1, IKBKB, MRE11, MYCL, HOOK3, LAMP1, CRKL, PTCH1, PDE4DIP, TCF12, NPM1, FOXO1, ZNF521, PMS1, FLCN, ESR1, CDH2, NF2, VHL, SDHC, JUN, BMPR1A, BCL2L2, RNF213, SMARCB1, DCC, GNA11, KNL1, SUFU, ACVR2A, FANCD2

Column: Table_1.doc-1-Unnamed_8
Caption: Click here for additional data file
Genes (41): CDH11, BLNK, DNMT3A, TGM7, ABL2, BCL2L1, FANCC, MPL, APC, NF1, AURKA, JAK3, PML, HNF1A, CDKN2C, USP9X, MYC, NOTCH4, SMARCA4, MAFB, ERG, IRS2, PBX1, ZNF384, TPR, PSIP1, CREBBP, PIK3CB, MLH1, RNF2, SDHB, IGF2R, FH, MAPK8, FOXL2, KRAS, STK36, CARD11, GDNF, DAXX, EPHB4

Column: Table_1.doc-1-ABL1
Caption: Click here for additional data file
Genes (41): EPHB1, UGT1A1, NOTCH2, NCOA4, BCL2, FN1, KLF6, CREB1, PIK3CA, PBRM1, CDH1, XRCC2, TGFBR2, BLM, MAF, ERCC5, MYB, TP53, SDHA, IRF4, GATA3, BUB1B, CDKN2B, FANCA, STK11, PLEKHG5, JAK2, MITF, PRKDC, FGFR4, MN1, RNASEL, DICER1, ATRX, IGF2, HLF, SMAD4, ALK, MAPK1, PAK3, CYP2D6
